Paper: PMC7318790
Gene lists read by software from the paper's tables and supplementary files (Rummagene). Names were converted to human gene symbols, whatever the organism studied; row order is not kept.

Column: Data_Sheet_1.docx-1-mRNA
Caption: be outliers as the cluster height was over 3 × 105 (as shown in **Figure S1**)  Click here for additional data file
Genes (31): APOL4, ARHGEF5, ATRNL1, CACNG4, CAMK2A, CCL1, CFAP263, ENPP2, FAM47E, FAM47E-STBD1, GLI2, GOLGA8B, HOXA7, HOXB2, HOXB5, HOXB6, LCN8, LCT, LDLRAD2, MACROH2A2, MPZL2, NLRP2, PBX3, PDGFD, PRDM16, REN, SCHIP1, SH3TC2, TMEM273, TRIM15, TRIM16
